Paper: PMC9248884
Source: Rummagene, which extracts columns of genes from supplementary tables. Genes are given as human symbols even where the study used another organism, and not in the table's order.

Column: supp_gr.276617.122_Supplemental_Tables.xlsx-TableS7-List_of_genes_with_significantly_high_rates_of_gene_conversion
Caption: Supplemental Material
Genes (60): OR4S2, RHD, CCDC38, OR52N5, BTNL3, UGT2B28, GSTM1, PROZ, USP48, ANXA8, PLRG1, NBPF26, POTEH, ANKRD36B, SRGAP2C, FAM90A10, ATAD3B, RTKN2, LCE3B, POTED, WDTC1, ULK4, OR56B2, ANKRD20A1, PLK2, CHAF1B, FAM90A26, POMP, MGAM, ANXA8L1, AQP12A, SEC31A, LILRA6, PTEN, JAK1, NOMO3, RNF43, PCDHA9, OR4P4, CAMKMT, RGPD4, USP17L10, CCZ1, KRTAP9-3, SIRPB1, ESRP1, RSPH10B2, ACVR2A, CFHR1, FDX1, UGT2B17, PPIAL4A, LCE3C, TRIM64, CCZ1B, KLRC2, TRIM48, SMURF1, C4B, PRRC1
